Paper: PMC10603135
Source: Rummagene, which extracts columns of genes from supplementary tables. Genes are given as human symbols even where the study used another organism, and not in the table's order.

Column: 41467_2023_42255_MOESM4_ESM.xlsx-Figure_4A-well
Caption: Source Data
Genes (13): ATP5PF F9 F8 F3 F7 BAG6 F12 F11 F10 F2 F5 PRB3 ARHGEF15
